Paper: PMC11905051
Source: Rummagene, which extracts columns of genes from supplementary tables. Genes are given as human symbols even where the study used another organism, and not in the table's order.

Column: ADVS-12-2413280-s001.docx-5-Genes
Genes (6): BMF, GAPDH, HSPA8, KMT2C, SCRN2, STUB1
